Paper: PMC8872993
Source: Rummagene, which extracts columns of genes from supplementary tables. Genes are given as human symbols even where the study used another organism, and not in the table's order.

Column: 41380_2021_1274_MOESM3_ESM.docx-5-Gene_Name
Caption: Supplementary Tables
Genes (7): DOK5, FBLN1, NCAN, NFIA, SLC45A4, ZMIZ1, ZSWIM6

Column: 41380_2021_1274_MOESM5_ESM.xlsx-Table_S7-Supplementary_Table_S7_TCF7L2_Target_Genes_Identified_by_Integration_of_RNA-seq_and_ChIP-seq_Data
Caption: that bound TCF7L2 were identified based on the ChIP-seq data (Fig. 4g, Supplementary Table **S7**)  Supplementary Table S7
Genes (186): ABHD2, ACKR1, ACTA2, ADAM19, ADAMTS9, AFAP1L2, AIFM1, ALDH4A1, ANKRD13A, ANTXR2, ARHGAP19, ARHGAP31, ARRDC3, ATP1B1, AXIN2, BCL2, BCL7A, BZW1, C1orf198, CADM1, CADM3, CAPZB, CARM1, CBFB, CCSER2, CD151, CD164, CDC6, CDK5, CDK6, CEND1, CFAP54, CHD5, CHFR, CIRBP, CKS1B, COLEC12, CPNE5, CRELD1, CTNNBIP1, CTSC, CX3CL1, CYLD, DCBLD2, DCLK2, DISC1, DKK1, DNAJC5, DOCK4, DOK5, DPYSL3, EFHD1, EFR3B, EGFR, EHMT1, ENTPD7, EPAS1, EXT1, FANCD2, FBLN1, FEN1, FMNL2, FNDC4, FST, FURIN, G3BP1, GEMIN5, GLI3, GLIS3, GNG3, GPCPD1, GPR137B, GPR153, GRWD1, HINT3, HRH1, IFI6, IFITM1, IGDCC4, INAVA, JUP, KIFC1, KLF3, KLHDC8A, LAMC1, LMO7, LOXL3, LRP4, LRRC49, MAGI2, MAPK8IP1, MED24, MEX3A, MFAP1, MKX, MT2A, MYO10, MYO18A, MYO5A, NAP1L1, NATD1, NAV2, NCAN, NCAPD2, NCAPH, NEMP1, NFIA, NFIB, NKD1, NREP, NSMF, NT5C3B, NTN1, NUDT14, OGFOD3, OLA1, PADI2, PEDS1, PLAU, PLEKHH1, PPIL6, PTGR3, PTX3, RAB3D, RAB8B, RABEP2, RAPH1, RASA3, RNF44, RPS27L, SAMD8, SAMHD1, SATB1, SDC1, SDCBP, SETBP1, SLC20A2, SLC26A2, SLC2A1, SLC30A1, SLC45A4, SLC50A1, SLC6A9, SLIT1, SNAI2, SOX4, SP1, SPA17, SRF, SRGAP3, SRPRA, STX10, SYPL1, TAB2, TACC1, TBC1D9, TCF19, TCF7, TCF7L2, TENM4, TLE3, TLE6, TMEM169, TMEM97, TMPO, TOP2A, TPM1, TRAF5, TRIM69, TSPAN11, TTLL4, TUBB3, UBE2D1, UBE2E3, UROS, WASF1, WBP11, WIPI1, YAP1, ZEB2, ZIC1, ZMIZ1, ZMYND10, ZNRF3, ZSWIM5, ZSWIM6

Column: 41380_2021_1274_MOESM4_ESM.xlsx-Table_S6-Supplementary_Table_S6_Differentially-Expressed_Genes_after_T-3_KD_in_hiPSC-derived_Astrocytes
Caption: 2 (FDR < 0.05), which included TCF7L2 poly(A)+/mRNA (see Fig. 3g and Supplementary Table **S6**)  Supplementary Table S6
Genes (1230): ABCA1, ABCA2, ABCD1, ABCD3, ABHD14A-ACY1, ABLIM3, ACAA1, ACAP2, ACBD3, ACER2, ACSF2, ACTR1B, ACVR1, ACVR2A, ACVR2B, ADAM15, ADAM19, ADAMTS1, ADAMTS10, ADAMTS14, ADAMTS15, ADAMTSL4, ADCYAP1, ADGRB2, ADGRL2, ADGRL3, ADISSP, ADK, ADORA2B, AEBP1, AFAP1L2, AGL, AGO2, AHCYL2, AIFM1, AIFM2, AIP, AK1, AKAP13, AKAP9, AKT2, ALDH4A1, ALDOA, ALG10, ALG6, ALS2, AMPD2, ANGPTL4, ANKFY1, ANKRD10, ANKRD11, ANKRD12, ANKRD13B, ANKRD6, ANKRD9, ANO10, ANO5, ANOS1, ANTXR2, AP2M1, AP3M2, AP4B1, APBB1, APC2, APEH, APOE, APOOL, APRT, AQP1, ARAP2, ARHGEF11, ARHGEF19, ARHGEF28, ARMC6, ARPC4, ARPC4-TTLL3, ARSA, ARSI, ARSK, ASAP1, ASB13, ASB8, ASF1B, ASIC1, ASPNAT, ATAD3A, ATCAY, ATG2A, ATOSA, ATP11A, ATP13A2, ATP1A2, ATP2B1, ATP5F1D, ATP6V0A1, ATP6V1A, ATP7A, ATXN7L2, AVEN, AVIL, B4GALNT4, B4GALT6, BAHCC1, BCAM, BCAT2, BCKDK, BCLAF1, BCLAF1P2, BDNF, BGN, BIRC3, BLZF1, BNC1, BNIP2, BRAT1, BTN3A1, BTN3A2, BUB1, C12orf75, C1D, C1R, C1RL, C6orf62, C9, CA13, CABP7, CABYR, CACNA2D1, CACNB3, CACNG4, CACNG7, CADM1, CALM3, CAPN15, CARD8, CARNMT1, CASKIN2, CASP4, CBX2, CCDC106, CCDC124, CCDC149, CCDC28B, CCDC91, CCND3, CCNDBP1, CCS, CD24, CD248, CD274, CD320, CD38, CD55, CD82, CDH10, CDH24, CDH4, CDH6, CDH8, CDK14, CDT1, CELSR2, CEMIP, CENPX, CEP128, CEP162, CEP164, CERKL, CFAP251, CFH, CFI, CGRRF1, CHCHD3, CHD1L, CHERP, CHFR, CHLSN, CHMP4A, CHN1, CHRM3, CHST1, CHSY3, CIC, CIITA, CKB, CLDN1, CLGN, CLIP3, CLIP4, CLMN, CLSTN2, CMAS, CNIH2, CNOT6L, CNTN1, CNTNAP1, COA8, COBLL1, COL26A1, COL2A1, COL4A5, COMMD10, COPE, COPZ1, CORO1B, CP, CPEB4, CPNE8, CPSF1, CPT1C, CPXM1, CRABP2, CRACD, CREB3L2, CRIM1, CRIP2, CRY2, CSKMT, CTDSPL, CTSF, CX3CL1, CXCL1, CXCL8, CYFIP2, CYGB, CYLD, CYP1B1, CYP4V2, CYYR1, DACT3, DAGLA, DAP, DBN1, DBNDD1, DCAF15, DCAF4, DCBLD1, DCUN1D2, DCXR, DDAH2, DDIT3, DDIT4, DDIT4L, DDX54, DENND1B, DGCR6L, DGKE, DGKH, DGKQ, DGUOK, DHCR24, DHRSX, DHX8, DIAPH3, DIP2C, DIS3L2, DISP2, DKK1, DLGAP5, DMXL2, DNAH14, DNAJB11, DNAJC21, DNAJC24, DNHD1, DOCK1, DOCK10, DOCK3, DOCK4, DOK4, DPF2, DPP7, DPY19L2, DPYD, DPYSL4, DPYSL5, DRAM1, DSC2, DSC3, DUSP10, DUSP18, DYNC1I2, DYNC2H1, DYNC2I2, DYRK1A, DYRK1B, DZIP1L, ECH1, ECT2, EEF1A2, EEF2K, EFNA1, EFR3B, EHBP1L1, EHMT2, EIF2AK3, EIF2B3, EIF2D, EIF2S3, ELMOD1, ELOB, EML4, ENOX2, ENPP4, ENTPD2, ENTREP3, EPAS1, EPB41L3, EPHB2, EPHB3, EPM2A, EPS8, ERCC8, ERF, ERO1B, ETFB, EVC, EVI2A, EVI2B, EXOC4, EXOC6, EXOC6B, EXOSC9, EXT2, EXTL2, F11R, FAAP100, FAM114A2, FAM117B, FAM131B, FAM169A, FAM174C, FAM219B, FAM89B, FAS, FASN, FASTKD4, FAT1, FAT3, FBLN2, FBXL17, FBXL18, FBXL2, FBXL6, FBXL7, FBXW5, FGD1, FGFR2, FGFRL1, FHDC1, FHIP2A, FHL3, FKBP1B, FKBP8, FLI1, FLOT1, FLOT2, FLRT2, FLT1, FLVCR1, FLYWCH2, FMC1-LUC7L2, FMNL2, FNIP2, FOXP4, FSCN1, FSD1, FUCA2, FURIN, FXYD6, FZD8, G6PC3, G6PD, GAA, GAB1, GABARAPL1, GABBR2, GADD45A, GAMT, GANC, GAP43, GART, GAS7, GATAD1, GATAD2B, GBE1, GBX2, GCLC, GCLM, GCNA, GDF10, GDF15, GDF9, GFAP, GFPT1, GGT7, GLB1, GLIPR2, GLIS3, GLRB, GMPPA, GNB2, GNG12, GOLGA8A, GOLGA8B, GOLT1B, GPAA1, GPC6, GPNMB, GPR155, GPR162, GPR176, GPR63, GPR75, GPRC5C, GPS1, GREM1, GSTM2, GSTM4, GTF2IRD2, GTF2IRD2B, GTPBP3, GYG2, H1-10, H2AX, HACD1, HCFC1R1, HCN2, HDAC2, HDAC9, HDHD2, HDX, HECTD3, HECW2, HELLS, HERC1, HERC4, HERPUD1, HEXD, HIBCH, HIVEP2, HLA-DMA, HLA-DMB, HLA-DQB1, HLTF, HMBOX1, HMCN1, HMG20B, HMOX1, HNRNPAB, HPS6, HS6ST1, HS6ST2, HSPA12A, HSPA13, HSPA5, HSPB1, HSPBP1, HSPG2, HTATIP2, HTR7, ICAM1, IER5L, IFI30, IFI44L, IFI6, IFIT1, IFIT2, IFITM1, IFITM2, IFITM3, IFNAR1, IFRD1, IFT122, IFT80, IFT81, IGFBP5, IGFBP6, IGFBPL1, IL1B, IL20RB, IMPDH1, INF2, INPP4B, INPP5B, INTS2, IP6K2, IPO8, IRF2BP1, ISYNA1, ITGA4, ITGA7, ITGB4, ITGB8, ITK, ITPRIPL1, JADE2, JAG1, JMJD1C, JPH4, JPT1, JSRP1, JUP, KAT2A, KATNB1, KCNMB3, KCTD17, KCTD7, KCTD9, KDM1B, KIAA1549, KIAA1755, KICS2, KIF13B, KIF21A, KIF2A, KIF5A, KIFC1, KIRREL1, KITLG, KLHL13, KLHL7, KRT18, KRT8, KYAT1, LACC1, LACTB2, LAGE3, LAMA5, LAMC2, LCLAT1, LCP1, LDAF1, LEO1, LFNG, LGALS3, LIMCH1, LIMD2, LINS1, LLGL1, LMBR1, LMF2, LMO7, LOC102724428, LOC102724594, LOC112694756, LOC128125814, LOXL1, LPP, LRFN4, LRIF1, LRIG2, LRP12, LRP3, LRP8, LRPPRC, LRRC1, LRRC10B, LRRCC1, LRRFIP2, LRRN1, LRRTM2, LRWD1, LSM7, LTBP4, LUC7L2, LY6E, LYPLA2, LYSET, MACF1, MAD2L2, MAEA, MAFF, MAFG, MAML1, MAMLD1, MAN1C1, MAP1S, MAP3K2, MAP3K5, MAP3K6, MAP4K2, MAP4K3, MAP9, MAPK12, MAPK6, MAPK8IP1, MAPK8IP3, MARCHF6, MARCKS, MARCKSL1, MATN3, MAU2, MBD3, MBNL2, MCCC2, MCRIP1, MDFI, MDK, MDM2, MED13L, MED27, MEF2A, MEIS3, METRN, METTL22, MFAP2, MFN1, MGAT3, MIA2, MICAL1, MICALL2, MIDN, MIF, MIIP, MIOS, MITD1, MKNK2, MLH3, MLPH, MLST8, MMP11, MMP16, MMP17, MOK, MOSMO, MPDZ, MPG, MPP2, MRPL38, MRPS5, MSI1, MSI2, MSRB2, MT2A, MTDH, MTM1, MTX3, MVB12A, MVD, MX1, MXD4, MXRA8, MYBL2, MYEF2, MYRF, MYSM1, MZT2B, NAA35, NAA38, NACAD, NAIP, NAT14, NAV3, NBEA, NBPF10, NBPF12, NBPF14, NBPF19, NBPF20, NBPF26, NCEH1, NCK2, NCOA2, NCOA7, NCR3LG1, NDRG4, NDUFA10, NDUFA7, NDUFB7, NDUFS4, NEDD4L, NEDD9, NEFL, NEK10, NEK3, NEMP1, NEU1, NGFR, NHLRC3, NHSL3, NIBAN1, NIPBL, NLGN1, NLGN3, NLRP1, NME4, NMT2, NNAT, NOTCH3, NOVA2, NOX4, NPDC1, NPIPB11, NR2C1, NR2F6, NRG1, NRP1, NSG1, NSUN3, NT5DC2, NTM, NTN4, NTNG1, NTPCR, NTRK2, NTRK3, NUDT21, NUDT22, NUP205, NUPR1, NUS1, NXN, NXPE3, NYNRIN, OBSL1, OCLN, OPA1, OPA3, ORAI2, ORC5, OSBPL10, OSBPL1A, OSBPL5, OTUD6B, OXNAD1, OXTR, P2RY6, P3H2, P3R3URF-PIK3R3, P4HTM, PABPC1, PACSIN3, PAFAH1B3, PALD1, PALM, PALM3, PALS2, PAPPA, PARD3B, PARM1, PARP10, PARP12, PARP8, PASK, PAXX, PC, PCDH19, PCF11, PCLO, PCOLCE, PCOLCE2, PCSK5, PDCD1LG2, PDE7A, PDE7B, PDGFB, PDGFD, PDK2, PDLIM4, PDLIM5, PDLIM7, PDXP, PER1, PEX1, PFKFB2, PFKFB4, PFKL, PGAP2, PGAP6, PGGHG, PGM2, PGM2L1, PHF8, PHYH, PHYHIP, PIANP, PID1, PIGA, PIGQ, PIH1D1, PIK3IP1, PIK3R2, PIK3R3, PIMREG, PITPNM1, PITRM1, PKIG, PKM, PLAAT4, PLCB3, PLCB4, PLCD1, PLCD3, PLCXD1, PLD2, PLEKHA6, PLEKHG4, PLEKHJ1, PLIN3, PLPP4, PLSCR3, PLXNB3, PMM2, PMS1, PNPLA6, PNPLA8, POC1B, POGLUT3, POLD1, POLH, POLR1B, POLR2A, POLR2E, POLR3G, POLRMT, POPDC1, POPDC3, POU6F1, PPAT, PPID, PPIL2, PPM1L, PPP1R15A, PPP1R9A, PPP4R3A, PRDX2, PRIMPOL, PRKAB2, PRKCE, PRKX, PRMT2IP, PRPF31, PRR16, PSMB10, PSRC1, PTGS2, PTP4A2, PTPN11, PTPN12, PTPRJ, PTPRK, PTPRM, PTPRN, PUM2, PUS10, PXYLP1, R3HCC1L, R3HDM4, RAB27B, RAB2A, RAB34, RAB3D, RABGEF1, RAC3, RALGAPB, RANBP1, RANBP17, RAP1GDS1, RAPGEF6, RASA2, RASGRF2, RASSF3, RAVER1, RBM20, RBM34, RBM42, RBMS3, RBP1, RBPJ, RCBTB2, RCN2, REC8, RECQL4, RELB, RFC1, RFT1, RFX5, RGS17, RHOB, RHOBTB3, RHOT2, RICTOR, RIPOR2, RND3, RNF13, RNF130, RNF157, RNF180, RNF207, RNF213, RNF31, RNPEPL1, ROGDI, ROMO1, RORA, RPAIN, RPGRIP1L, RPP25, RPS9, RRAGB, RRAS2, RTL8C, RTN4IP1, SALL2, SAMD1, SAMD14, SAPCD2, SAXO6, SBK1, SCARF2, SCG2, SCRN3, SDC3, SDK1, SEC23IP, SEL1L, SELENBP1, SELENOP, SEMA4B, SEMA6B, SEMA6C, SEPTIN10, SEPTIN7, SEPTIN9, SERPINB6, SERPINB9, SESN3, SETBP1, SF3A2, SGPL1, SH3BGRL, SH3BP1, SH3GL1, SH3RF2, SH3TC2, SHC3, SHFL, SHROOM2, SHROOM4, SIK1, SIPA1L2, SIRT3, SIRT6, SIVA1, SKIDA1, SLC16A3, SLC16A6, SLC16A7, SLC19A2, SLC22A15, SLC22A17, SLC24A5, SLC25A1, SLC25A22, SLC25A33, SLC25A39, SLC25A43, SLC29A4, SLC2A5, SLC30A5, SLC30A7, SLC35A3, SLC35D1, SLC35E4, SLC36A1, SLC38A1, SLC41A2, SLC4A8, SLC75A1, SLC7A11, SLC7A6, SLC7A6OS, SLIT2, SLMAP, SMAD2, SMAD3, SMCHD1, SNAI1, SNRPA, SNW1, SNX16, SNX18, SNX19, SOCS3, SORBS3, SORD, SOX12, SP140, SP140L, SPATA18, SPATA20, SPG7, SPOCK1, SPON1, SPPL2B, SPR, SPRN, SQOR, SRBD1, SRC, SRD5A3, SREBF2, SRGAP1, SRGAP2B, SRGAP2C, SRP54, SRPK2, SRRT, SSNA1, SSX2IP, ST7, ST8SIA5, STAG1, STAMBPL1, STARD9, STEAP3, STK3, STK36, STK39, STK4, STMN2, STON1, STRA6, STRIP2, STT3A, STT3B, STX10, STX12, STX1B, STX3, STXBP5, SUFU, SV2A, SYNE1, SYNE2, SYNGR1, SYNPO, SYT14, SYTL4, SYTL5, TAB2, TAOK3, TARBP1, TBC1D19, TBC1D2, TBCEL, TBX3, TCEA2, TCF7L2, TCTN2, TDRD7, TEAD3, TEF, TELO2, TET2, TFPI, TGIF2, THAP5, THNSL2, THSD4, THY1, TICAM2, TIMM13, TM4SF18, TM9SF2, TMC6, TMED7-TICAM2, TMEM121B, TMEM123, TMEM129, TMEM134, TMEM154, TMEM169, TMEM170B, TMEM178A, TMEM178B, TMEM200A, TMEM209, TMEM250, TMEM255A, TMEM47, TMEM59L, TMEM87A, TMEM87B, TMLHE, TMSB15A, TMTC2, TMX3, TNFAIP3, TNFRSF10A, TNIP2, TNKS, TNS2, TOGARAM1, TOPBP1, TPCN2, TRABD, TRAF1, TRAF7, TRAM1, TRAPPC11, TRDMT1, TRIB3, TRIM28, TRIM39, TRIM56, TRIM62, TRIM65, TRIM66, TRIO, TRMT1L, TRMT2B, TRO, TRPC3, TSC2, TSHZ1, TSPAN4, TSPAN9, TSPO, TST, TTC17, TTC7B, TTLL7, TUBA1A, TUBB2A, TUBB2B, TUBB3, TUBB4B, TVP23B, TVP23C, TVP23C-CDRT4, TWF2, TXLNA, TXNRD1, U2AF1, U2SURP, UBA5, UBA7, UBE2Q2, UBL3, UGGT1, UIMC1, ULBP1, ULBP2, ULK1, UNC13B, UNC93B1, USP31, USP32, USP51, USP53, USP9X, UTP18, UVRAG, VAPB, VARS1, VEGFC, VLDLR, VPS13C, VPS16, VPS37A, VPS45, VWA1, WARS2, WDHD1, WDR11, WDR18, WDR19, WDR54, WDR90, WHAMM, WIPF1, WNK4, XAB2, XRRA1, XYLB, YBX3, YIPF6, YPEL2, YWHAE, ZBTB38, ZBTB42, ZBTB48, ZBTB7B, ZCCHC7, ZDHHC14, ZDHHC8, ZFP28, ZFP41, ZKSCAN7, ZMAT3, ZMPSTE24, ZMYM3, ZMYM4, ZNF121, ZNF200, ZNF23, ZNF236, ZNF25, ZNF274, ZNF282, ZNF292, ZNF30, ZNF343, ZNF358, ZNF37A, ZNF41, ZNF423, ZNF436, ZNF449, ZNF470, ZNF488, ZNF490, ZNF514, ZNF521, ZNF544, ZNF581, ZNF582, ZNF587B, ZNF598, ZNF638, ZNF692, ZNF74, ZNF75D, ZNF783, ZNF789, ZNF841, ZNF93, ZRANB1

Column: 41380_2021_1274_MOESM4_ESM.xlsx-Table_S6-Unnamed_4
Caption: 2 (FDR < 0.05), which included TCF7L2 poly(A)+/mRNA (see Fig. 3g and Supplementary Table **S6**)  Supplementary Table S6
Genes (1225): ABCA1, ABCA2, ABCD1, ABCD3, ABHD14A-ACY1, ABLIM3, ACAA1, ACAP2, ACBD3, ACER2, ACSF2, ACTR1B, ACVR1, ACVR2A, ACVR2B, ADAM15, ADAM19, ADAMTS1, ADAMTS10, ADAMTS14, ADAMTS15, ADAMTSL4, ADCYAP1, ADGRB2, ADGRL2, ADGRL3, ADISSP, ADK, ADORA2B, AEBP1, AFAP1L2, AGL, AGO2, AHCYL2, AIFM1, AIFM2, AIP, AK1, AKAP13, AKAP9, AKT2, ALDH4A1, ALDOA, ALG10, ALG6, ALS2, AMPD2, ANGPTL4, ANKFY1, ANKRD10, ANKRD11, ANKRD12, ANKRD13B, ANKRD6, ANKRD9, ANO10, ANO5, ANOS1, ANTXR2, AP2M1, AP3M2, AP4B1, APBB1, APC2, APEH, APOE, APOOL, APRT, AQP1, ARAP2, ARHGEF11, ARHGEF19, ARHGEF28, ARMC6, ARPC4, ARPC4-TTLL3, ARSA, ARSI, ARSK, ASAP1, ASB13, ASB8, ASF1B, ASIC1, ASPNAT, ATAD3A, ATCAY, ATG2A, ATOSA, ATP11A, ATP13A2, ATP1A2, ATP2B1, ATP5F1D, ATP6V0A1, ATP6V1A, ATP7A, ATXN7L2, AVEN, AVIL, B4GALNT4, B4GALT6, BAHCC1, BCAM, BCAT2, BCKDK, BCLAF1, BCLAF1P2, BDNF, BGN, BIRC3, BLZF1, BNC1, BNIP2, BRAT1, BTN3A1, BTN3A2, BUB1, C12orf75, C1D, C1R, C1RL, C6orf62, C9, CA13, CABP7, CABYR, CACNA2D1, CACNB3, CACNG4, CACNG7, CADM1, CALM3, CAPN15, CARD8, CARNMT1, CASKIN2, CASP4, CBX2, CCDC106, CCDC124, CCDC149, CCDC28B, CCDC91, CCND3, CCNDBP1, CCS, CD24, CD248, CD274, CD320, CD38, CD55, CD82, CDH10, CDH24, CDH4, CDH6, CDH8, CDK14, CDT1, CELSR2, CEMIP, CENPX, CEP128, CEP162, CEP164, CERKL, CFAP251, CFH, CFI, CGRRF1, CHCHD3, CHD1L, CHERP, CHFR, CHLSN, CHMP4A, CHN1, CHRM3, CHST1, CHSY3, CIC, CIITA, CKB, CLDN1, CLGN, CLIP3, CLIP4, CLMN, CLSTN2, CMAS, CNIH2, CNOT6L, CNTN1, CNTNAP1, COA8, COBLL1, COL26A1, COL2A1, COL4A5, COMMD10, COPE, COPZ1, CORO1B, CP, CPEB4, CPNE8, CPSF1, CPT1C, CPXM1, CRABP2, CRACD, CREB3L2, CRIM1, CRIP2, CRY2, CSKMT, CTDSPL, CTSF, CX3CL1, CXCL1, CXCL8, CYFIP2, CYGB, CYLD, CYP1B1, CYP4V2, CYYR1, DACT3, DAGLA, DAP, DBN1, DBNDD1, DCAF15, DCAF4, DCBLD1, DCUN1D2, DCXR, DDAH2, DDIT3, DDIT4, DDIT4L, DDX54, DENND1B, DGCR6L, DGKE, DGKH, DGKQ, DGUOK, DHCR24, DHRSX, DHX8, DIAPH3, DIP2C, DIS3L2, DISP2, DKK1, DLGAP5, DMXL2, DNAH14, DNAJB11, DNAJC21, DNAJC24, DNHD1, DOCK1, DOCK10, DOCK3, DOCK4, DOK4, DPF2, DPP7, DPY19L2, DPYD, DPYSL4, DPYSL5, DRAM1, DSC2, DSC3, DUSP10, DUSP18, DYNC1I2, DYNC2H1, DYNC2I2, DYRK1A, DYRK1B, DZIP1L, ECH1, ECT2, EEF1A2, EEF2K, EFNA1, EFR3B, EHBP1L1, EHMT2, EIF2AK3, EIF2B3, EIF2D, EIF2S3, ELMOD1, ELOB, EML4, ENOX2, ENPP4, ENTPD2, ENTREP3, EPAS1, EPB41L3, EPHB2, EPHB3, EPM2A, EPS8, ERCC8, ERF, ERO1B, ETFB, EVC, EVI2A, EVI2B, EXOC4, EXOC6, EXOC6B, EXOSC9, EXT2, EXTL2, F11R, FAAP100, FAM114A2, FAM117B, FAM131B, FAM169A, FAM174C, FAM219B, FAM89B, FAS, FASN, FASTKD4, FAT1, FAT3, FBLN2, FBXL17, FBXL18, FBXL2, FBXL6, FBXL7, FBXW5, FGD1, FGFR2, FGFRL1, FHDC1, FHIP2A, FHL3, FKBP1B, FKBP8, FLI1, FLOT1, FLOT2, FLRT2, FLT1, FLVCR1, FLYWCH2, FMC1-LUC7L2, FMNL2, FNIP2, FOXP4, FSCN1, FSD1, FUCA2, FURIN, FXYD6, FZD8, G6PC3, G6PD, GAA, GAB1, GABARAPL1, GABBR2, GADD45A, GAMT, GANC, GAP43, GART, GAS7, GATAD1, GATAD2B, GBE1, GBX2, GCLC, GCLM, GCNA, GDF10, GDF15, GDF9, GFAP, GFPT1, GGT7, GLB1, GLIPR2, GLIS3, GLRB, GMPPA, GNB2, GNG12, GOLGA8A, GOLGA8B, GOLT1B, GPAA1, GPC6, GPNMB, GPR155, GPR162, GPR176, GPR63, GPR75, GPRC5C, GPS1, GREM1, GSTM2, GSTM4, GTF2IRD2, GTF2IRD2B, GTPBP3, GYG2, H1-10, H2AX, HACD1, HCFC1R1, HCN2, HDAC2, HDAC9, HDHD2, HDX, HECTD3, HECW2, HELLS, HERC1, HERC4, HERPUD1, HEXD, HIBCH, HIVEP2, HLA-DMA, HLA-DMB, HLA-DQB1, HLTF, HMBOX1, HMCN1, HMG20B, HMOX1, HNRNPAB, HPS6, HS6ST1, HS6ST2, HSPA12A, HSPA13, HSPA5, HSPB1, HSPBP1, HSPG2, HTATIP2, HTR7, ICAM1, IER5L, IFI30, IFI44L, IFI6, IFIT1, IFIT2, IFITM1, IFITM2, IFITM3, IFNAR1, IFRD1, IFT122, IFT80, IFT81, IGFBP5, IGFBP6, IGFBPL1, IL1B, IL20RB, IMPDH1, INF2, INPP4B, INPP5B, INTS2, IP6K2, IPO8, IRF2BP1, ISYNA1, ITGA4, ITGA7, ITGB4, ITGB8, ITK, ITPRIPL1, JADE2, JAG1, JMJD1C, JPH4, JPT1, JSRP1, JUP, KAT2A, KATNB1, KCNMB3, KCTD17, KCTD7, KCTD9, KDM1B, KIAA1549, KIAA1755, KICS2, KIF13B, KIF21A, KIF2A, KIF5A, KIFC1, KIRREL1, KITLG, KLHL13, KLHL7, KRT18, KRT8, KYAT1, LACC1, LACTB2, LAGE3, LAMA5, LAMC2, LCLAT1, LCP1, LDAF1, LEO1, LFNG, LGALS3, LIMCH1, LIMD2, LINS1, LLGL1, LMBR1, LMF2, LMO7, LOC102724594, LOXL1, LPP, LRFN4, LRIF1, LRIG2, LRP12, LRP3, LRP8, LRPPRC, LRRC1, LRRC10B, LRRCC1, LRRFIP2, LRRN1, LRRTM2, LRWD1, LSM7, LTBP4, LUC7L2, LY6E, LYPLA2, LYSET, MACF1, MAD2L2, MAEA, MAFF, MAFG, MAML1, MAMLD1, MAN1C1, MAP1S, MAP3K2, MAP3K5, MAP3K6, MAP4K2, MAP4K3, MAP9, MAPK12, MAPK6, MAPK8IP1, MAPK8IP3, MARCHF6, MARCKS, MARCKSL1, MATN3, MAU2, MBD3, MBNL2, MCCC2, MCRIP1, MDFI, MDK, MDM2, MED13L, MED27, MEF2A, MEIS3, METRN, METTL22, MFAP2, MFN1, MGAT3, MIA2, MICAL1, MICALL2, MIDN, MIF, MIIP, MIOS, MITD1, MKNK2, MLH3, MLPH, MLST8, MMP11, MMP16, MMP17, MOK, MOSMO, MPDZ, MPG, MPP2, MRPL38, MRPS5, MSI1, MSI2, MSRB2, MT2A, MTDH, MTM1, MTX3, MVB12A, MVD, MX1, MXD4, MXRA8, MYBL2, MYEF2, MYRF, MYSM1, MZT2B, NAA35, NAA38, NACAD, NAIP, NAT14, NAV3, NBEA, NBL1, NBPF10, NBPF12, NBPF14, NBPF19, NBPF20, NBPF26, NCEH1, NCK2, NCOA2, NCOA7, NCR3LG1, NDRG4, NDUFA10, NDUFA7, NDUFB7, NDUFS4, NEDD4L, NEDD9, NEFL, NEK10, NEK3, NEMP1, NEU1, NGFR, NHLRC3, NHSL3, NIBAN1, NIPBL, NLGN1, NLGN3, NLRP1, NME4, NMT2, NNAT, NOTCH3, NOVA2, NOX4, NPDC1, NPIPB11, NR2C1, NR2F6, NRG1, NRP1, NSG1, NSUN3, NT5DC2, NTM, NTN4, NTNG1, NTPCR, NTRK2, NTRK3, NUDT21, NUDT22, NUP205, NUPR1, NUS1, NXN, NXPE3, NYNRIN, OBSL1, OCLN, OPA1, OPA3, ORAI2, ORC5, OSBPL10, OSBPL1A, OSBPL5, OTUD6B, OXNAD1, OXTR, P2RY6, P3H2, P4HTM, PABPC1, PACSIN3, PAFAH1B3, PALD1, PALM, PALM3, PAPPA, PARD3B, PARM1, PARP10, PARP12, PARP8, PASK, PAXX, PC, PCDH19, PCF11, PCLO, PCOLCE, PCOLCE2, PCSK5, PDCD1LG2, PDE7A, PDE7B, PDGFB, PDGFD, PDK2, PDLIM4, PDLIM5, PDLIM7, PDXP, PER1, PEX1, PFKFB2, PFKFB4, PFKL, PGAP2, PGAP6, PGGHG, PGM2, PGM2L1, PHF8, PHYH, PHYHIP, PIANP, PID1, PIGA, PIGQ, PIH1D1, PIK3IP1, PIK3R2, PIK3R3, PIMREG, PITPNM1, PITRM1, PKIG, PKM, PLAAT4, PLCB3, PLCB4, PLCD1, PLCD3, PLCXD1, PLD2, PLEKHA6, PLEKHG4, PLEKHJ1, PLIN3, PLPP4, PLSCR3, PLXNB3, PMM2, PMS1, PNPLA6, PNPLA8, POC1B, POGLUT3, POLD1, POLH, POLR1B, POLR2A, POLR2E, POLR3G, POLRMT, POPDC1, POPDC3, POU6F1, PPAT, PPID, PPIL2, PPM1L, PPP1R15A, PPP1R9A, PPP4R3A, PRDX2, PRIMPOL, PRKAB2, PRKCE, PRKX, PRMT2IP, PRPF31, PRR16, PSMB10, PSRC1, PTGS2, PTP4A2, PTPN11, PTPN12, PTPRJ, PTPRK, PTPRM, PTPRN, PUM2, PUS10, PXYLP1, R3HCC1L, R3HDM4, RAB27B, RAB2A, RAB34, RAB3D, RABGEF1, RAC3, RALGAPB, RANBP1, RANBP17, RAP1GDS1, RAPGEF6, RASA2, RASGRF2, RASSF3, RAVER1, RBM20, RBM34, RBM42, RBMS3, RBP1, RBPJ, RCBTB2, RCN2, REC8, RECQL4, RELB, RFC1, RFT1, RFX5, RGS17, RHOB, RHOBTB3, RHOT2, RICTOR, RIPOR2, RND3, RNF13, RNF130, RNF157, RNF180, RNF207, RNF213, RNF31, RNPEPL1, ROGDI, ROMO1, RORA, RPAIN, RPGRIP1L, RPP25, RPS9, RRAGB, RRAS2, RTL8C, RTN4IP1, SALL2, SAMD1, SAMD14, SAPCD2, SAXO6, SBK1, SCARF2, SCG2, SCRN3, SDC3, SDK1, SEC23IP, SEL1L, SELENBP1, SELENOP, SEMA4B, SEMA6B, SEMA6C, SEPTIN10, SEPTIN7, SERPINB6, SERPINB9, SESN3, SETBP1, SF3A2, SGPL1, SH3BGRL, SH3BP1, SH3GL1, SH3RF2, SH3TC2, SHC3, SHFL, SHROOM2, SHROOM4, SIK1, SIPA1L2, SIRT3, SIRT6, SIVA1, SKIDA1, SLC16A3, SLC16A6, SLC16A7, SLC19A2, SLC22A15, SLC22A17, SLC24A5, SLC25A1, SLC25A22, SLC25A33, SLC25A39, SLC25A43, SLC29A4, SLC2A5, SLC30A5, SLC30A7, SLC35A3, SLC35D1, SLC35E4, SLC36A1, SLC38A1, SLC41A2, SLC4A8, SLC75A1, SLC7A11, SLC7A6, SLC7A6OS, SLIT2, SLMAP, SMAD2, SMAD3, SMCHD1, SNAI1, SNRPA, SNW1, SNX16, SNX18, SNX19, SOCS3, SORBS3, SORD, SOX12, SP140, SP140L, SPATA18, SPATA20, SPG7, SPOCK1, SPON1, SPPL2B, SPR, SPRN, SQOR, SRBD1, SRC, SRD5A3, SREBF2, SRGAP1, SRGAP2B, SRGAP2C, SRP54, SRPK2, SRRT, SSNA1, SSX2IP, ST7, ST8SIA5, STAG1, STAMBPL1, STARD9, STEAP3, STK3, STK36, STK39, STK4, STMN2, STON1, STRA6, STRIP2, STT3A, STT3B, STX10, STX12, STX1B, STX3, STXBP5, SUFU, SV2A, SYNE1, SYNE2, SYNGR1, SYNPO, SYT14, SYTL4, SYTL5, TAB2, TAOK3, TARBP1, TBC1D19, TBC1D2, TBCEL, TBX3, TCEA2, TCF7L2, TCTN2, TDRD7, TEAD3, TEF, TELO2, TET2, TFPI, TGIF2, THAP5, THNSL2, THSD4, THY1, TICAM2, TIMM13, TM4SF18, TM9SF2, TMC6, TMED7-TICAM2, TMEM121B, TMEM123, TMEM129, TMEM134, TMEM154, TMEM169, TMEM170B, TMEM178A, TMEM178B, TMEM200A, TMEM209, TMEM250, TMEM255A, TMEM47, TMEM59L, TMEM87A, TMEM87B, TMLHE, TMSB15A, TMTC2, TMX3, TNFAIP3, TNFRSF10A, TNIP2, TNKS, TNS2, TOGARAM1, TOPBP1, TPCN2, TRABD, TRAF1, TRAF7, TRAM1, TRAPPC11, TRDMT1, TRIB3, TRIM28, TRIM39, TRIM56, TRIM62, TRIM65, TRIM66, TRIO, TRMT1L, TRMT2B, TRO, TRPC3, TSC2, TSHZ1, TSPAN4, TSPAN9, TSPO, TST, TTC17, TTC7B, TTLL7, TUBA1A, TUBB2A, TUBB2B, TUBB3, TUBB4B, TVP23B, TVP23C, TVP23C-CDRT4, TWF2, TXLNA, TXNRD1, U2AF1, U2SURP, UBA5, UBA7, UBE2Q2, UBL3, UGGT1, UIMC1, ULBP1, ULBP2, ULK1, UNC13B, UNC93B1, USP31, USP32, USP51, USP53, USP9X, UTP18, UVRAG, VAPB, VARS1, VEGFC, VLDLR, VPS13C, VPS16, VPS37A, VPS45, VWA1, WARS2, WDHD1, WDR11, WDR18, WDR19, WDR54, WDR90, WHAMM, WIPF1, WNK4, XAB2, XRRA1, XYLB, YBX3, YIPF6, YPEL2, YWHAE, ZBTB38, ZBTB42, ZBTB48, ZBTB7B, ZCCHC7, ZDHHC14, ZDHHC8, ZFP28, ZFP41, ZKSCAN7, ZMAT3, ZMPSTE24, ZMYM3, ZMYM4, ZNF121, ZNF200, ZNF23, ZNF236, ZNF25, ZNF274, ZNF282, ZNF292, ZNF30, ZNF343, ZNF358, ZNF37A, ZNF41, ZNF423, ZNF436, ZNF449, ZNF470, ZNF488, ZNF490, ZNF514, ZNF521, ZNF544, ZNF581, ZNF582, ZNF587B, ZNF598, ZNF638, ZNF692, ZNF74, ZNF75D, ZNF783, ZNF789, ZNF841, ZNF93, ZRANB1
